Paper: PMC5954283
Gene lists read by software from the paper's tables and supplementary files (Rummagene). Names were converted to human gene symbols, whatever the organism studied; row order is not kept.

Column: 12864_2018_4459_MOESM1_ESM.docx-5-Motif_Name
Caption: enhancer regions were identified using ENCODE Segway [26] and ChromHMM [27] annotations for K562, GM**1**  Supplementary Tables and Supplementary Figures. (DOCX 302 kb)
Genes (53): ESRRB, SNAI1, USF1, SMAD3, MYF6, GATA2, GATA3, SOX5, ESR2, DLX3, PRRX2, FOXP2, KLF6, FOXD3, E2F3, JUNB, JUN, CRX, NR0B1, OVOL1, MYB, NR4A2, OTX1, RARG, HMGA1, IKZF1, TFE3, PRRX1, NOBOX, MAFG, GFI1, FOXO4, RXRB, ETS1, PPARA, KLF8, NR1I2, SNAI2, MAF, CEBPB, FOSB, ETV4, AHR, GATA6, ELK1, TGIF1, NR4A1, FOXJ2, CDX2, RUNX1, LEF1, ZIC2, ISL1

Column: 12864_2018_4459_MOESM1_ESM.docx-6-Motif_Name
Caption: enhancer regions were identified using ENCODE Segway [26] and ChromHMM [27] annotations for K562, GM**1**  Supplementary Tables and Supplementary Figures. (DOCX 302 kb)
Genes (44): CXXC1, PRRX2, MYCN, NR5A2, PDX1, ETV4, FOXP2, RXRB, LEF1, JUN, HMGA1, MAFB, RARG, PPARG, ISL1, PITX2, CRX, GATA4, PAX2, PRRX1, ESRRG, SOX15, SOX10, MAF, OVOL1, PAX5, DLX3, HBP1, NR1I3, CREB1, VDR, KLF4, KLF8, MYB, NR1I2, SMAD3, NR3C1, NR4A2, DLX2, RUNX1, PPARA, BATF, MSX2, KLF6

Column: 12864_2018_4459_MOESM1_ESM.docx-7-TF_name
Caption: enhancer regions were identified using ENCODE Segway [26] and ChromHMM [27] annotations for K562, GM**1**  Supplementary Tables and Supplementary Figures. (DOCX 302 kb)
Genes (19): AHR, JUNB, CDX2, TFE3, CRX, E2F3, ESRRB, USF1, ZIC2, OVOL1, KLF6, OTX1, MYB, ETV4, IKZF1, GATA6, SOX5, GFI1, SNAI1

Column: 12864_2018_4459_MOESM1_ESM.docx-8-TF_name
Caption: enhancer regions were identified using ENCODE Segway [26] and ChromHMM [27] annotations for K562, GM**1**  Supplementary Tables and Supplementary Figures. (DOCX 302 kb)
Genes (18): MSX2, PRRX1, CXXC1, KLF6, DLX3, SOX15, MAF, MYB, MAFB, SMAD3, LEF1, SOX10, PAX2, PPARA, NR3C1, KLF4, PRRX2, DLX2
